Gene lists read by software from the paper's tables and supplementary files (Rummagene). Names were converted to human gene symbols, whatever the organism studied; row order is not kept.

Genes (8): CDKAL1, HMGA2, LCORL, CENPM, CALCR, CCNL1, ADRB1, ADCY5
Column: v1.xml-Table_3-Gene

Paper: PMC6330255
